Paper: PMC11572032
Gene lists read by software from the paper's tables and supplementary files (Rummagene). Names were converted to human gene symbols, whatever the organism studied; row order is not kept.

Column: br-22-01-01886.nxml-Table_II-Hub_gene
Genes (6): AKT1 EGFR IL1B MAPK3 TNF VEGFA
